Gene lists read by software from the paper's tables and supplementary files (Rummagene). Names were converted to human gene symbols, whatever the organism studied; row order is not kept.

Genes (400): AARS2, ABCB5, ABCC2, ABI2, ABR, ACO2, ADAM12, ADAM19, ADAMTS1, ADAMTS9, ADCY1, ADCY9, ADGRL3, ADIPOR2, AFF3, AFG3L2, AGPAT2, AHCYL2, AIF1L, AIFM1, ALG8, AMDHD2, ANGPT1, ANGPTL2, ANO4, ANXA5, AP3M2, AP5B1, APLNR, APOC2, ARFGEF2, ARHGAP29, ARHGEF26, ASAH1, ATAD3B, ATP10A, B3GLCT, B3GNT5, BACE2, BCAM, BCAN, BCAT1, BFAR, BGN, BTN2A2, C11orf96, C14orf132, CA14, CA5B, CABLES1, CADM3, CAPN3, CAPS, CARMIL1, CCN2, CCNG1, CD36, CD83, CDC16, CDH1, CDH2, CDK14, CDK2, CDKN2C, CHCHD6, CHI3L1, CHRM3, CHST2, CKB, CLCN5, CLCN7, CLIP2, CLMP, CLUH, CNDP1, CNTN4, CNTN6, COL12A1, COL14A1, COL1A2, COL20A1, COL3A1, COL5A1, COL5A2, COL6A1, COL6A2, COL7A1, COL8A1, COL9A2, COL9A3, COLEC12, COMT, CPE, CPXM2, CRIM1, CUBN, CXCL8, CYP27A1, CYSTM1, CYTH3, DAAM2, DCT, DENND2A, DEPP1, DERA, DIXDC1, DKK3, DLG5, DMXL1, DNAJA4, DNAJC1, DOCK4, DOK1, DUSP10, EDIL3, EDN3, EDNRB, EGR1, EHD3, EIF3C, EIF3CL, EIF3K, EMILIN2, EPHA3, EPS8, ERRFI1, FADS3, FAH, FAHD1, FAM107A, FAM171B, FAM174B, FAM20C, FBXO7, FEZ1, FGF1, FH, FKBP11, FLNC, FLRT3, FLYWCH1, FMN1, FXYD3, GAB2, GAP43, GAPDHS, GCNT2, GJA1, GJB1, GLMP, GMPR, GNPTAB, GOLIM4, GPAT4, GPR137B, GPRC5B, GPSM3, GRIA1, GSTP1, H3C14, H3C15, H4C11, H4C12, H4C14, H4C15, HACL2, HAGH, HBA1, HDDC2, HIF1A, HOMER1, HPS1, HPS4, HPS5, HSPA2, HSPH1, ID3, IGFBP3, IGSF8, IL12RB2, ILRUN, INCENP, INPP4B, INPP5K, INTS13, IRF4, ITGA2, ITGA5, ITGB4, ITGB5, ITIH5, JUN, KALRN, KIAA0930, KIF5C, KLHDC8A, LIFR, LMO4, LMO7, LNX2, LOX, LOXL2, LOXL3, LRIG1, LY6E, LYSET, LYST, LZTS1, MAD2L1BP, MAFF, MAGEA4, MAP1A, MAP2, MBNL2, MDK, MEOX2, MET, METTL9, MFSD12, MGAT1, MICAL1, MIMS2, MITF, MLANA, MLPH, MMP2, MOCS1, MOK, MRC2, MRPS12, MRPS18B, MRPS25, MSMP, MTERF4, MTUS1, MXI1, MXRA5, MYBPC1, MYO10, MYO1D, MYO5A, NAA10, NANOS1, NBPF10, NBPF14, NBPF19, NBPF20, NCAM1, NCAN, NDUFA6, NEGR1, NGFR, NIT2, NNT, NPIPB12, NPIPB13, NPIPB5, NPTX2, NR4A2, NRP1, NRXN1, NSG1, NT5E, NTRK2, OLFML2A, OSMR, OSTM1, OTUD7B, PACSIN2, PAG1, PARVB, PBX1, PCDH17, PCDH18, PCOLCE, PDGFA, PDGFRA, PEG10, PFKFB2, PIR, PITRM1, PLA1A, PLA2G4A, PLEKHA5, PLEKHH1, PLOD2, PLP1, PLXNC1, PMEL, PPARGC1A, PPM1H, PRAME, PRICKLE2, PRKCA, PRRX1, PSEN2, PTN, PTPRF, PTTG1IP, QPCT, QPRT, RAB27A, RAB38, RANGAP1, RASSF3, RELN, RENBP, RETSAT, RGS12, RIN2, RIPOR2, RND3, RRAGD, RXYLT1, SAMM50, SCARB1, SCD5, SCRG1, SCRN1, SDCBP, SEMA3A, SEMA3C, SEPTIN5, SERPINE1, SERPINF1, SGCB, SGCD, SGCE, SIPA1L1, SIRPA, SIRT5, SLC11A2, SLC18B1, SLC19A2, SLC20A1, SLC25A4, SLC25A5, SLC35B2, SLC35F1, SLC3A2, SLC45A2, SLC7A5, SLX9, SMDT1, SMIM29, SNCA, SNED1, SNU13, SOCS3, SORBS1, SOSTDC1, SOX11, SPSB1, SREBF2, STAT5A, STK17A, STK24, STX3, STX7, SV2A, SYT11, TCF4, TDRD7, TET2, TFAP2A, TFPI, TGFB1, TGFBI, TIMM50, TM7SF3, TM9SF2, TMEM117, TMEM178B, TMEM268, TMEM51, TMEM79, TMOD2, TNFRSF14, TOMM6, TRAF3IP2, TRIL, TRIM2, TRPM1, TSPAN10, TTC39A, TTN, TTYH2, TUBB2B, TYW2, UBL3, UCHL1, VAT1, VAT1L, VCAN, WDR46, WDR81, WWTR1, ZEB1, ZFYVE16, ZNF436
Column: 41467_2022_34899_MOESM6_ESM.xlsx-Ecad_associated_groups-Unnamed_0
Caption: Ecad expression is maintained by certain circumstances even in distant metastases. We observed that 56.**3**  Supplementary Data 3

Genes (403): AARS2, ABCB5, ABCC2, ABI2, ABR, ACO2, ADAM12, ADAM19, ADAMTS1, ADAMTS9, ADCY1, ADCY9, ADGRL3, ADIPOR2, AFF3, AFG3L2, AGPAT2, AHCYL2, AIF1L, AIFM1, ALG8, AMDHD2, ANGPT1, ANGPTL2, ANO4, ANXA5, AP3M2, AP5B1, APLNR, APOC2, ARFGEF2, ARHGAP29, ARHGEF26, ASAH1, ATAD3B, ATP10A, B3GLCT, B3GNT5, BACE2, BCAM, BCAN, BCAT1, BFAR, BGN, BTN2A2, C11orf96, C14orf132, CA14, CA5B, CABLES1, CADM3, CAPN3, CAPS, CARMIL1, CCN2, CCNG1, CD36, CD83, CDC16, CDH1, CDH2, CDK14, CDK2, CDKN2C, CHCHD6, CHI3L1, CHRM3, CHST2, CKB, CLCN5, CLCN7, CLIP2, CLMP, CLUH, CNDP1, CNTN4, CNTN6, COL12A1, COL14A1, COL1A2, COL20A1, COL3A1, COL5A1, COL5A2, COL6A1, COL6A2, COL7A1, COL8A1, COL9A2, COL9A3, COLEC12, COMT, CPE, CPXM2, CRIM1, CUBN, CXCL8, CYP27A1, CYSTM1, CYTH3, DAAM2, DCT, DENND2A, DEPP1, DERA, DIXDC1, DKK3, DLG5, DMXL1, DNAJA4, DNAJC1, DOCK4, DOK1, DUSP10, EDIL3, EDN3, EDNRB, EGR1, EHD3, EIF3C, EIF3CL, EIF3K, EMILIN2, EPHA3, EPS8, ERRFI1, FADS3, FAH, FAHD1, FAM107A, FAM171B, FAM174B, FAM20C, FBXO7, FEZ1, FGF1, FH, FKBP11, FLNC, FLRT3, FLYWCH1, FMN1, FXYD3, GAB2, GAP43, GAPDHS, GCNT2, GJA1, GJB1, GLMP, GMPR, GNPTAB, GOLIM4, GPAT4, GPR137B, GPRC5B, GPSM3, GRIA1, GSTP1, H2AC18, H2AC19, H3C14, H3C15, H4C11, H4C12, H4C14, H4C15, HACL2, HAGH, HBA1, HDDC2, HIF1A, HOMER1, HPS1, HPS4, HPS5, HSPA2, HSPH1, ID3, IGFBP3, IGSF8, IL12RB2, ILRUN, INCENP, INPP4B, INPP5K, INTS13, IRF4, ITGA2, ITGA5, ITGB4, ITGB5, ITIH5, JUN, KALRN, KIAA0930, KIF5C, KLHDC8A, LIFR, LMO4, LMO7, LNX2, LOX, LOXL2, LOXL3, LRIG1, LY6E, LYSET, LYST, LZTS1, MAD2L1BP, MAFF, MAGEA4, MAP1A, MAP2, MBNL2, MDK, MEOX2, MET, METTL9, MFSD12, MGAT1, MICAL1, MIMS2, MITF, MLANA, MLPH, MMP2, MOCS1, MOK, MRC2, MRPS12, MRPS18B, MRPS25, MSMP, MTERF4, MTUS1, MXI1, MXRA5, MYBPC1, MYO10, MYO1D, MYO5A, NAA10, NANOS1, NBPF10, NBPF14, NBPF19, NBPF20, NCAM1, NCAN, NDUFA6, NEGR1, NGFR, NIT2, NNT, NPIPB12, NPIPB13, NPIPB5, NPTX2, NR4A2, NRP1, NRXN1, NSG1, NT5E, NTRK2, OLFML2A, OSMR, OSTM1, OTUD7B, PACSIN2, PAG1, PARVB, PBX1, PCDH17, PCDH18, PCOLCE, PDGFA, PDGFRA, PEG10, PFKFB2, PIR, PITRM1, PLA1A, PLA2G4A, PLEKHA5, PLEKHH1, PLOD2, PLP1, PLXNC1, PMEL, PPARGC1A, PPM1H, PRAME, PRICKLE2, PRKCA, PRRX1, PSEN2, PTN, PTPRF, PTTG1IP, QPCT, QPRT, RAB27A, RAB38, RANGAP1, RASSF3, RELN, RENBP, RETSAT, RGS12, RIN2, RIPOR2, RND3, RRAGD, RXYLT1, SAMM50, SCARB1, SCD5, SCRG1, SCRN1, SDCBP, SEMA3A, SEMA3C, SEPTIN5, SERPINE1, SERPINF1, SGCB, SGCD, SGCE, SIPA1L1, SIRPA, SIRT5, SLC11A2, SLC18B1, SLC19A2, SLC20A1, SLC25A4, SLC25A5, SLC35B2, SLC35F1, SLC3A2, SLC45A2, SLC7A5, SLX9, SMDT1, SMIM29, SNCA, SNED1, SNU13, SOCS3, SORBS1, SOSTDC1, SOX11, SPSB1, SREBF2, STAT5A, STK17A, STK24, STX3, STX7, SV2A, SYT11, TBC1D7, TCF4, TDRD7, TET2, TFAP2A, TFPI, TGFB1, TGFBI, TIMM50, TM7SF3, TM9SF2, TMEM117, TMEM178B, TMEM268, TMEM51, TMEM79, TMOD2, TNFRSF14, TOMM6, TRAF3IP2, TRIL, TRIM2, TRPM1, TSPAN10, TTC39A, TTN, TTYH2, TUBB2B, TYW2, UBL3, UCHL1, VAT1, VAT1L, VCAN, WDR46, WDR81, WWTR1, ZEB1, ZFYVE16, ZNF436
Column: 41467_2022_34899_MOESM6_ESM.xlsx-Ecad_associated_groups-Unnamed_5
Caption: Ecad expression is maintained by certain circumstances even in distant metastases. We observed that 56.**3**  Supplementary Data 3

Genes (63): ABCB5, AFG2A, ANXA5, ATP2B4, ATP5F1D, ATP6AP2, ATP6V0C, C6orf62, CA5B, CD63, CDH1, CLIC1, CNOT6, CTSB, CYP27A1, DAAM2, DCLK1, DCT, ELAVL1, ETV5, FXYD3, GMPR, GNS, GPR143, HPS4, LYST, MAD2L1BP, MET, MITD1, MLANA, MLPH, MPV17, MRPS18A, MYO10, MYO1D, OTUD7B, PAG1, PAK1IP1, PARVB, PIK3R4, PLEKHA5, PMEL, POLR1C, PPARGC1A, PPT1, PRAME, PRELID1, RAB38, RBBP5, RBBP6, SF1, SLC25A36, SLC30A6, SRPRA, TAX1BP1, TMEM117, TRPM1, TSN, TTN, TUG1, UBR2, USP9X, ZNHIT1
Column: 41467_2022_34899_MOESM6_ESM.xlsx-Ecad_associated_groups-Unnamed_9
Caption: Ecad expression is maintained by certain circumstances even in distant metastases. We observed that 56.**3**  Supplementary Data 3

Genes (90): ABCA5, ABTB2, AKAP12, AKAP9, ANKRD30B, APBB2, ARHGAP31, ARID5B, ATRNL1, BCL2, BNC2, CADPS2, CCND3, CDH1, CDH4, CERS4, COL25A1, CPEB3, DAAM2, DIP2B, ECHDC2, ELOVL2, EYA1, FBXL7, FGD4, FKBP5, FXYD3, GAREM1, GAS7, GYG2, HIPK2, IFI16, IMMP2L, ITPR1, KCNJ13, KCNQ5, KIRREL1, LHFPL3, LONP2, MAP2, MAPK10, MAPK4, MET, MLPH, MT-ATP6, MT-ATP8, MT-CO1, MT-CO2, MT-CO3, MT-ND1, MT-ND3, MT-ND4, MT-ND4L, MT-ND5, MTHFD1L, MTSS1, MYO10, MYO1D, NAALADL2, NBPF11, NCAM1, NIBAN1, NRG3, OTUD7B, PAG1, PARVB, PDE10A, PDZD2, PLEKHA2, PMEL, POLR2F, PPARGC1A, PRELID2, PRKCA, PYGL, RBMS3, RGS20, RUNX1, SAMHD1, SEPTIN9, SGK3, SGSM2, SHTN1, SLC39A11, ST3GAL1, ST6GALNAC3, STOX2, TRPM1, TTN, WARS1
Column: 41467_2022_34899_MOESM6_ESM.xlsx-Ecad_associated_groups-Unnamed_10
Caption: Ecad expression is maintained by certain circumstances even in distant metastases. We observed that 56.**3**  Supplementary Data 3

Genes (231): ABCB5, ABCC2, ABR, ADAMTS9, AFF3, AGA, AGPAT2, AHCYL2, AIFM1, ANGPT1, ANGPTL2, ANKRD54, AP1AR, ARFGEF2, ARHGEF26, ASAH1, B3GLCT, B3GNT5, BCAM, BCAP31, BFAR, BGN, BMI1, BTN2A2, CABLES1, CADM3, CAPS, CARMIL1, CAV2, CCN2, CDC50A, CDH1, CDK2, CDKN2C, CERT1, CHP1, CKB, CLCN7, CLIP1, CLIP2, CLMP, CNDP1, CNN3, CNTN4, CNTN6, COL12A1, COL14A1, COL1A2, COL20A1, COL5A1, COL6A1, COL6A2, COL7A1, COL9A2, COL9A3, COMMD3-BMI1, CPXM2, CREBL2, CTSK, CTSL, CUBN, CYSTM1, DCT, DERA, DIS3, DKK3, DMXL1, DNAJA4, DNAJC1, DUSP16, EDN3, EDNRB, EGR1, EHD3, EIF3C, EIF3CL, EPS8, FAHD1, FAM107A, FAM174B, FBH1, FBXO7, FGD4, FLNC, FLRT3, GAP43, GGA1, GJB1, GPR137B, GPRC5B, GRIA1, H3-3A, H3-5, H3C14, H3C15, H4C11, H4C12, H4C14, H4C15, HAGH, HBA1, HDDC2, HEXA, HEXB, HMGB2, HMGN2, HNRNPA1L2, HSPA2, ID3, IER2, IGFBP3, INPP5K, INTS13, IQCK, ITGB4, ITGB5, ITIH5, ITPKC, KALRN, KIAA0930, KIF5C, KLHDC8A, LOX, LOXL2, LOXL3, LYST, MAGEA4, MAP2, MBNL2, MEOX2, MIMS2, MMP2, MRC2, MREG, MXI1, MYBPC1, MYO5A, NBPF10, NBPF14, NBPF19, NBPF20, NCAN, NEGR1, NGFR, NPIPB12, NPIPB13, NRP2, NRXN1, NSG1, NT5DC2, NTRK2, OLFML2A, OSTM1, OTUD7B, PACSIN2, PAG1, PARN, PARVB, PBX1, PCDH18, PCOLCE, PDGFA, PDGFRA, PEG10, PITRM1, PLA1A, PLEKHA5, PLOD2, PMEL, PRUNE2, PTN, PTPRF, PTTG1IP, QPCT, QPRT, RAB27A, RASSF3, RELN, RIPOR2, RND3, RNF14, RRAGD, SAMM50, SCD5, SCRG1, SEMA3C, SGCE, SHC4, SLC11A2, SLC18B1, SLC1A2, SLC23A2, SLC25A46, SLC2A13, SLC38A1, SLC45A2, SMIM10L1, SMIM29, SNED1, SNX18, SOCS3, SOSTDC1, SOX11, SPON2, STAT5A, STX7, SV2A, TDRD7, TGFB1, TIGAR, TIMM50, TM7SF3, TM9SF2, TMEM178B, TRAF3IP2, TRIL, TRPM1, TSPAN10, TTC39A, TTYH2, TUBB2B, TYW2, UBL3, UHRF1, USP54, VAT1L, VAV3, WDR81, WLS, ZCCHC9, ZFYVE16
Column: 41467_2022_34899_MOESM6_ESM.xlsx-NGFR_associated_groups-Unnamed_0
Caption: Ecad expression is maintained by certain circumstances even in distant metastases. We observed that 56.**3**  Supplementary Data 3

Genes (234): ABCB5, ABCC2, ABR, ADAMTS9, AFF3, AGA, AGPAT2, AHCYL2, AIFM1, ANGPT1, ANGPTL2, ANKRD54, AP1AR, ARFGEF2, ARHGEF26, ASAH1, B3GLCT, B3GNT5, BCAM, BCAP31, BFAR, BGN, BMI1, BTN2A2, CABLES1, CADM3, CAPS, CARMIL1, CAV2, CCN2, CDC50A, CDH1, CDK2, CDKN2C, CERT1, CHP1, CKB, CLCN7, CLIP1, CLIP2, CLMP, CNDP1, CNN3, CNTN4, CNTN6, COL12A1, COL14A1, COL1A2, COL20A1, COL5A1, COL6A1, COL6A2, COL7A1, COL9A2, COL9A3, COMMD3-BMI1, CPXM2, CREBL2, CTSK, CTSL, CUBN, CYSTM1, DCT, DERA, DIS3, DKK3, DMXL1, DNAJA4, DNAJC1, DUSP16, EDN3, EDNRB, EGR1, EHD3, EIF3C, EIF3CL, EPS8, FAHD1, FAM107A, FAM174B, FBH1, FBXO7, FGD4, FLNC, FLRT3, GAP43, GGA1, GJB1, GPR137B, GPRC5B, GRIA1, H2AC18, H2AC19, H3-3A, H3-5, H3C14, H3C15, H4C11, H4C12, H4C14, H4C15, HAGH, HBA1, HDDC2, HEXA, HEXB, HMGB2, HMGN2, HNRNPA1L2, HSPA2, ID3, IER2, IGFBP3, INPP5K, INTS13, IQCK, ITGB4, ITGB5, ITIH5, ITPKC, KALRN, KIAA0930, KIF5C, KLHDC8A, LOX, LOXL2, LOXL3, LYST, MAGEA4, MAP2, MBNL2, MEOX2, MIMS2, MMP2, MRC2, MREG, MXI1, MYBPC1, MYO5A, NBPF10, NBPF14, NBPF19, NBPF20, NCAN, NEGR1, NGFR, NPIPB12, NPIPB13, NRP2, NRXN1, NSG1, NT5DC2, NTRK2, OLFML2A, OSTM1, OTUD7B, PACSIN2, PAG1, PARN, PARVB, PBX1, PCDH18, PCOLCE, PDGFA, PDGFRA, PEG10, PITRM1, PLA1A, PLEKHA5, PLOD2, PMEL, PRUNE2, PTN, PTPRF, PTTG1IP, QPCT, QPRT, RAB27A, RASSF3, RELN, RIPOR2, RND3, RNF14, RRAGD, SAMM50, SCD5, SCRG1, SEMA3C, SGCE, SHC4, SLC11A2, SLC18B1, SLC1A2, SLC23A2, SLC25A46, SLC2A13, SLC38A1, SLC45A2, SMIM10L1, SMIM29, SNED1, SNX18, SOCS3, SOSTDC1, SOX11, SPON2, STAT5A, STX7, SV2A, TBC1D7, TDRD7, TGFB1, TIGAR, TIMM50, TM7SF3, TM9SF2, TMEM178B, TRAF3IP2, TRIL, TRPM1, TSPAN10, TTC39A, TTYH2, TUBB2B, TYW2, UBL3, UHRF1, USP54, VAT1L, VAV3, WDR81, WLS, ZCCHC9, ZFYVE16
Column: 41467_2022_34899_MOESM6_ESM.xlsx-NGFR_associated_groups-Unnamed_5
Caption: Ecad expression is maintained by certain circumstances even in distant metastases. We observed that 56.**3**  Supplementary Data 3

Genes (10): ACTB, AXL, FOSL1, HERC5, LOXL3, MET, NGFR, SOX4, TCF19, TSPAN10
Column: 41467_2022_34899_MOESM12_ESM.xlsx-Tabelle1-Unnamed_0
Caption: with the ΔΔCT method118, normalized to β-actin. Primer sequences are shown in Supplementary Data **9**  Supplementary Data 9

Genes (23): ALCAM, BCL2, CDH1, CHST2, CSRNP1, CSRP2, DYNLT3, ID1, KLHL24, KMT2A, LIF, LOXL2, LOXL3, MANEA, PLXNC1, PWWP2A, RIN1, SEMA7A, SETDB2, TSPAN13, TSPAN7, TWIST1, UBD
Column: 41467_2022_34899_MOESM18_ESM.xlsx-Figure_1c_left-Unnamed_0

Genes (22): ALCAM, BCL2, CDH1, CHST2, CSRNP1, CSRP2, DYNLT3, KLHL24, KMT2A, LIF, LOXL2, LOXL3, MANEA, PLXNC1, PWWP2A, RIN1, SEMA7A, SETDB2, TSPAN13, TSPAN7, TWIST1, UBD
Column: 41467_2022_34899_MOESM18_ESM.xlsx-Figure_1c_left-Unnamed_1

Genes (14): CDC20, CDCA5, CDT1, CRABP2, CTXN1, EHD3, HOMER3, IQGAP3, MYBL2, NGFR, OAF, PTPRF, RRM2, SACK1D
Column: 41467_2022_34899_MOESM18_ESM.xlsx-Figure_4c_center-Genes

Genes (7): DCT, EDNRB, MITF, MLANA, SLC45A2, TRPM1, TYR
Column: 41467_2022_34899_MOESM18_ESM.xlsx-Figure_4c_center-Genes_5

Genes (8): ANKRD46, ATP10A, CDK5R1, CERS4, GALNT3, PCSK9, PDGFD, STX7
Column: 41467_2022_34899_MOESM18_ESM.xlsx-Figure_4c_center-Genes_6

Paper: PMC9701224 (part 3 of 3)
